Paper: PMC5655136 (part 3 of 3)
Gene lists read by software from the paper's tables and supplementary files (Rummagene). Names were converted to human gene symbols, whatever the organism studied; row order is not kept.

Column: elife-29702-supp1.xlsx-4-Gene
Caption: it was derived from. Only RNAs that were detected by both methods were considered (**Supplementary file 1**)  Results of the RNA-Seq analysis used to generate Figure 4B
Genes (16): SEC11A, ATP6V0D1, DCBLD2, FERMT2, RABEP1, DUSP1, TMED5, MORF4L1, NUP188, CASP3, SLC3A2, ATP13A3, S100A10, SLC25A3, ACBD3, BLTP2
